Paper: PMC12359902 (part 2 of 3)
Gene lists read by software from the paper's tables and supplementary files (Rummagene). Names were converted to human gene symbols, whatever the organism studied; row order is not kept.

Column: 40478_2025_2084_MOESM4_ESM.xlsx-SPC_soluble-Gene_symbol; 40478_2025_2084_MOESM4_ESM.xlsx-CTX_soluble-Gene_symbol
Genes (1633): A1BG, AACS, AAK1, AAMP, ABCA2, ABCA8, ABCB7, ABCD2, ABCD3, ABCE1, ABCF1, ABCF2, ABHD6, ABI1, ABI2, ABL1, ABR, ACAA1, ACACA, ACAD9, ACADM, ACADS, ACAT1, ACBD3, ACBD5, ACBD7, ACLY, ACOT1, ACOT7, ACOT9, ACSF2, ACSF3, ACSL1, ACSL3, ACSL4, ACSL6, ACSM5, ACSS3, ACTA1, ACTB, ACTN1, ACTN2, ACTN4, ADAP1, ADAR, ADCY2, ADCY8, ADCY9, ADD1, ADD2, ADH1B, ADH5, ADK, AFG1L, AGAP1, AGAP2, AGAP3, AGFG1, AGK, AGL, AGPS, AGRN, AHCY, AHSA1, AIDA, AIMP1, AIMP2, AIP, AJAP1, AJM1, AKAP1, AKT1, AKT3, ALCAM, ALDH18A1, ALDH2, ALDH5A1, ALDOA, ALDOC, ALG1, ALG2, ALS2, AMER2, AMN1, AMPD2, AMPH, ANK1, ANK2, ANK3, ANLN, ANO6, ANXA1, ANXA11, ANXA2, ANXA4, ANXA5, ANXA6, ANXA7, AP1B1, AP1G1, AP1M1, AP1S1, AP2A1, AP2A2, AP2B1, AP2M1, AP2S1, AP3B2, AP3D1, AP3M2, AP3S1, AP5Z1, APBA1, APBA2, APBB1, APC, APMAP, APOA1, APOBEC3H, APOE, APOL2, APOO, AQP1, AQP4, ARAP1, ARCN1, ARF4, ARF5, ARF6, ARFGEF1, ARFGEF2, ARL1, ARL2, ARL3, ARL6, ARL6IP5, ARL8A, ARL8B, ARMC1, ARMC6, ARMC8, ARPC2, ARPC3, ARPC4, ARPC5, ASAH1, ASAP1, ASAP3, ASCC3, ASNS, ASTN1, ATAD1, ATCAY, ATG2B, ATG3, ATG4B, ATG5, ATOX1, ATP5ME, ATP5MG, ATP5PD, ATP5PO, ATP6V0A1, ATP6V0C, ATP6V1D, ATP6V1F, ATP9A, ATXN10, ATXN2, ATXN3, AVIL, AVL9, BAG2, BAG3, BAG5, BAG6, BANF1, BASP1, BCAP31, BCAR1, BCAS1, BCAS3, BCR, BDH1, BDH2, BIN1, BLVRB, BPHL, BRAF, BROX, BRSK1, BRSK2, BSN, BTAF1, BZW1, C12orf57, C1QBP, C2CD2, C6orf58, CAB39, CADM2, CADM3, CADM4, CALB2, CALM3, CALR, CALU, CAMKV, CAND1, CAND2, CAP1, CAP2, CAPG, CAPS2, CAPZB, CARM1, CASP1, CASP3, CAV1, CBR1, CBR3, CBX3, CCAR2, CCDC6, CCDC88A, CCM2, CCT6A, CD38, CD44, CD46, CD47, CD59, CD81, CD9, CDC37, CDC42, CDC42BPA, CDC42BPB, CDC42EP1, CDC42EP4, CDH11, CDK14, CDK18, CDK5, CDKL5, CDS2, CELF1, CELF2, CENPU, CENPV, CERS1, CERT1, CETN2, CHD4, CHDH, CHMP5, CHMP6, CHMP7, CHP1, CHUK, CIAO1, CIB1, CIRBP, CISD1, CKAP4, CKAP5, CLCN6, CLIC1, CLIC4, CLINT1, CLIP1, CLIP2, CLMN, CLPB, CLU, CLVS2, CMC1, CMC2, CNDP2, CNN3, CNNM2, CNOT1, CNOT9, CNP, CNPY2, CNPY3, CNTD1, CNTN1, CNTN2, COASY, COG1, COG2, COG5, COG6, COMT, COPA, COPB1, COPB2, COPE, COPG1, COPG2, COPS4, COPS5, COPS6, COPS7A, COPS8, COPZ1, COQ8A, COQ9, CORO7, COTL1, COX5A, COX5B, COX6C, COX7C, CPNE1, CPNE3, CPNE4, CPNE6, CPSF4, CPT1A, CPT2, CPTP, CRADD, CRBN, CRIP2, CRK, CRKL, CRTC1, CRYAB, CRYL1, CRYM, CSDE1, CSE1L, CSK, CSN2, CSN3, CSNK2B, CSRP1, CTBP1, CUL1, CUL2, CUL3, CUL4A, CUL5, CUTA, CYB5B, CYCS, CYLD, CYP21A2, DAAM1, DAAM2, DBNL, DCAF7, DCAKD, DCLK1, DCLK2, DCN, DCPS, DCTN1, DCTN2, DCTN3, DCTN4, DCTN5, DCXR, DDAH1, DDAH2, DDB1, DDHD2, DDR1, DDX1, DDX17, DDX3X, DDX46, DDX5, DDX6, DECR1, DFFA, DGKB, DGKG, DGKH, DGKI, DGKQ, DGKZ, DHX15, DHX29, DHX30, DHX9, DIP2A, DIP2B, DIP2C, DKC1, DKK3, DLD, DLG1, DLG2, DLG3, DLG4, DMD, DMWD, DMXL1, DMXL2, DNM1L, DNM2, DOC2A, DOCK1, DOCK3, DOCK4, DOCK7, DOCK9, DPP6, DPP8, DPY30, DRG1, DRG2, DTNA, DTX3, DUS3L, DYSF, ECH1, ECPAS, EDC4, EEF1A1, EEF1B2, EEF1D, EEF1G, EEF2, EEFSEC, EFHD1, EFHD2, EFL1, EFR3A, EFR3B, EGFR, EHBP1, EHD1, EHD2, EHD3, EHD4, EIF1, EIF1B, EIF3A, EIF3B, EIF3C, EIF3D, EIF3E, EIF3F, EIF3H, EIF3I, EIF3L, EIF3M, EIPR1, ELAVL1, ELMO1, ELMO2, ELOB, ELOC, ELP1, ELP2, EMD, ENPP6, EPB42, EPHA4, EPHB6, EPM2A, EPN1, EPPK1, EPS15, ERBIN, ERC2, ERH, ERP44, ESYT1, ESYT2, ETFA, ETFB, EVI5L, EXD2, EXOC1, EXOC2, EXOC3, EXOC4, EXOC5, EXOC6, EXOC7, EXOC8, FABP5, FABP7, FAF1, FAF2, FARP1, FAS, FBLL1, FBLN1, FBN1, FBXO2, FBXO41, FCSK, FDPS, FER, FGD4, FGF1, FHL1, FIBP, FIG4, FIS1, FKBP2, FKBP3, FKBP4, FKBP5, FKBP8, FLII, FLNA, FLNB, FLNC, FLOT1, FLOT2, FMN2, FMNL2, FMOD, FN1, FN3K, FNTA, FNTB, FRMD5, FRY, FRYL, FSCN1, FSD1, FSD1L, FUBP3, FXR1, FXR2, FYN, G3BP1, G3BP2, G6PD, GAK, GALE, GALK1, GAN, GANAB, GAS7, GBF1, GCAT, GCC2, GCDH, GCN1, GDAP1, GET4, GFAP, GID8, GIPC1, GIT1, GIT2, GLIPR2, GLRX3, GLRX5, GLTP, GLYR1, GMFB, GMPPA, GMPR, GNA11, GNA12, GNA13, GNA14, GNAI1, GNAI2, GNAI3, GNAL, GNAO1, GNAQ, GNAZ, GNB5, GNL1, GOPC, GPD1L, GPD2, GPHN, GPM6A, GPNMB, GPSM1, GPX4, GRB2, GRHPR, GRIA1, GRIA2, GRIA3, GRIA4, GRIK4, GRIK5, GRK5, GRK6, GRM3, GRM5, GRSF1, GSDME, GSK3A, GSK3B, GSPT2, GSTK1, GSTM1, GSTM2, GSTM3, GSTM5, GSTO1, GSTP1, GSTT1, GSTZ1, GSX1, GTF2I, GUF1, GYS1, H1-0, H2AC25, H2AZ2, HACD3, HACL2, HADHA, HADHB, HAGH, HARS1, HAX1, HBB, HBD, HBS1L, HCN2, HDAC6, HDHD2, HDHD5, HEBP1, HECW2, HERC1, HERC2, HERC4, HGS, HIBCH, HIGD2A, HINT1, HINT2, HINT3, HIP1, HIP1R, HK1, HMGB1, HMOX2, HNRNPC, HNRNPD, HNRNPF, HNRNPK, HNRNPL, HNRNPM, HNRNPR, HNRNPU, HOOK3, HPRT1, HSBP1, HSD17B10, HSDL2, HSPA9, HSPB1, HSPB6, HSPB8, HTR5A, HTRA1, HTRA2, HTT, HUWE1, HYOU1, ICA1, ICA1L, IDH3A, IDH3B, IDH3G, IFIT1, IFIT3, IFIT5, IFT27, IGBP1, IGSF8, IKBKB, ILF2, ILF3, ILK, IMPA1, INF2, INPP5D, INPPL1, INSR, IPO11, IPO5, IPO7, IPO9, IRAK1, IRS2, ISOC2, ITCH, ITIH5, ITM2C, ITPA, ITPK1, ITPKA, ITPKB, ITPR1, ITPR2, ITPR3, ITSN1, ITSN2, IVD, JAK1, JCAD, KALRN, KANK1, KANK2, KCMF1, KCNA2, KCNQ2, KHSRP, KIAA1217, KIF1A, KIF2A, KIF3A, KIF3B, KIF3C, KIF5A, KIF5B, KIF5C, KIFAP3, KIFBP, KLC1, KLC2, KLC4, KNDC1, KPNB1, KSR2, KTN1, KYAT3, L1CAM, LAMA1, LAMA2, LAMA4, LAMA5, LAMB1, LAMB2, LAMC1, LAMC3, LARP1, LARP6, LDHA, LDHB, LDHD, LEMD2, LGI3, LHPP, LIMK1, LIMK2, LIMS1, LIN7A, LIN7B, LIN7C, LMAN1, LMNA, LMNB1, LMNB2, LMO7, LMTK3, LPIN1, LPP, LPXN, LRP1, LRRC7, LSAMP, LTN1, LUC7L, LUM, LUZP1, LY6H, LYNX1, LZIC, LZTS1, LZTS2, LZTS3, MACF1, MADD, MAG, MAGI2, MAP1A, MAP1B, MAP1S, MAP4, MAP6, MAPK8IP3, MAPT, MARK1, MARK2, MARK3, MAST1, MAST3, MAT2B, MATR3, MBNL2, MBOAT7, MBP, MCCC1, MCCC2, MCF2L, MCTS1, MCU, MED31, MFF, MFN2, MGLL, MGMT, MGST1, MGST3, MICOS13, MIEN1, MIF, MIGA1, MINK1, MLC1, MLEC, MLF2, MLST8, MMAA, MMS19, MNDA, MOB3B, MOB4, MOCS3, MOG, MOGS, MON2, MPC2, MPDZ, MPI, MPP2, MPP7, MPRIP, MRI1, MROH1, MRS2, MRTFA, MRTFB, MSH2, MSRA, MT-CO1, MT-CO2, MT-CYB, MTAP, MTCH1, MTCH2, MTCL3, MTM1, MTMR1, MTMR2, MTMR6, MTMR7, MTMR9, MTOR, MTPN, MTURN, MTX1, MTX2, MTX3, MVP, MX1, MYADM, MYEF2, MYH10, MYH11, MYH14, MYH7, MYH9, MYL3, MYL6, MYL6B, MYL9, MYLK, MYO1B, MYO1C, MYO1D, MYO1E, MYO5A, MYO6, MYO9B, MYPN, NACAD, NAGK, NAMPT, NAV1, NBAS, NBEA, NCAM1, NCAM2, NCAN, NCDN, NCK2, NCKAP1, NCLN, NCOA7, NDE1, NDRG1, NDRG2, NDRG3, NDRG4, NEDD8, NEFH, NEFL, NEFM, NEGR1, NEK7, NF1, NFASC, NFKB2, NFS1, NGEF, NID1, NID2, NISCH, NIT1, NIT2, NLGN3, NMD3, NME1, NME2, NME7, NMRK1, NMT1, NONO, NOP56, NOP58, NOP9, NOVA1, NOVA2, NPHP1, NPLOC4, NPM1, NPTN, NRBP1, NRBP2, NRCAM, NRN1, NSF, NSUN2, NTM, NTMT1, NTPCR, NTRK2, NTRK3, NUAK1, NUBP2, NUBPL, NUDC, NUDT21, NUDT9, NUMA1, NUP93, OAT, OCRL, ODR4, OGA, OGDHL, OGFR, OGT, OLA1, OLFM1, OLFM2, OMG, OPA1, OPCML, OPHN1, OPLAH, OPTN, OSBP, OSCP1, OSTF1, OTUB1, OXR1, OXSR1, P4HB, PA2G4, PABPC1, PACS1, PACS2, PADI2, PAFAH1B1, PAK1, PAK5, PALD1, PALM, PALM2AKAP2, PALS1, PANK2, PANK4, PARK7, PARP1, PARVA, PBX1, PCBP1, PCBP2, PCCA, PCCB, PCLO, PCM1, PCNT, PDCD6, PDE1A, PDE1B, PDE1C, PDE2A, PDE4B, PDE4D, PDE8B, PDIA3, PDIA4, PDIA6, PDK2, PDK3, PDP1, PDPK1, PDS5B, PDXK, PEA15, PEBP1, PELO, PEX14, PEX19, PEX3, PEX5, PEX5L, PFDN4, PFDN5, PGAM1, PGAM5, PGBD5, PGK1, PGM1, PGS1, PHB1, PHB2, PHF24, PHF6, PHGDH, PHKG1, PHPT1, PI4KA, PICK1, PIN1, PKP2, PKP4, PLCB1, PLCD1, PLCD3, PLCD4, PLCG1, PLCL1, PLCL2, PLD2, PLEC, PLIN1, PLIN3, PLLP, PLPP3, PML, PMM1, PMVK, PNMA1, PNMA2, PNPT1, POLR2B, POLR2C, POLR2I, PON2, PPIA, PPIB, PPID, PPIF, PPIL1, PPIL3, PPIP5K1, PPM1E, PPM1F, PPME1, PPOX, PPP1CA, PPP1CB, PPP1R12A, PPP1R12B, PPP1R3A, PPP2R1A, PPP4R4, PPP6R2, PPP6R3, PPT1, PRDX1, PRDX2, PRDX3, PRDX4, PRDX5, PRDX6, PREB, PRELP, PREX1, PRG4, PRKAG2, PRKDC, PRKN, PRKRA, PRKX, PRPF19, PRPF31, PRPS1, PRRT2, PRRT3, PSD, PSD2, PSD3, PSMD1, PSMD2, PSMD3, PSMD4, PSMD5, PSMD6, PSMD7, PSMD8, PSME2, PSMF1, PSPC1, PTBP1, PTBP2, PTCD3, PTEN, PTGDS, PTGES2, PTGR1, PTGR2, PTGR3, PTH2, PTK2, PTK2B, PTPA, PTPRA, PTPRD, PTPRE, PTPRF, PTPRN, PTPRS, PUM1, PURA, PURB, PXK, PYCR2, PYGB, PYGM, QDPR, QKI, QTMAN, RAB10, RAB12, RAB13, RAB14, RAB18, RAB1A, RAB1B, RAB21, RAB23, RAB24, RAB28, RAB2A, RAB30, RAB31, RAB35, RAB3A, RAB3B, RAB3C, RAB4B, RAB5A, RAB5B, RAB5C, RAB6A, RAB6B, RAB7A, RAB9A, RAC1, RACK1, RAD50, RAI14, RALA, RALY, RAN, RAP1A, RAP1B, RAP1GDS1, RAP2A, RAP2B, RAP2C, RAPH1, RASA1, RASA2, RASA3, RASAL2, RBBP4, RBBP7, RBM14, RBM3, RBM39, RBM4, RBM8A, RBP2, RBX1, RCAN1, RCN1, RCN2, RDH10, RDH11, RDH13, RDH14, RELCH, RER1, RFK, RFTN1, RGL2, RGS11, RGS14, RGS20, RGS6, RGS7, RGS7BP, RHEB, RHOA, RHOB, RHOC, RHOG, RHOQ, RHOT1, RHOT2, RIC8A, RIDA, RIGI, RIMS1, RIMS3, RIN1, RIT1, RIT2, RLBP1, RMDN3, RNF31, RNF34, RO60, ROBO2, ROCK1, ROCK2, ROGDI, RPL14, RPN1, RPN2, RPTOR, RRAGA, RRAGC, RRAS, RRAS2, RSU1, RTCA, RTCB, RTKN, RTKN2, RTL8C, RTN1, RTN3, RTN4, RTRAF, RUFY1, RUFY3, RYR2, S100A6, S100B, SACM1L, SACS, SAE1, SAFB, SAMM50, SAR1A, SAR1B, SARAF, SARDH, SARM1, SART3, SASH1, SBF1, SCAI, SCFD1, SCFD2, SCN1A, SCN2A, SCN2B, SCN8A, SCO1, SCP2, SCRIB, SCRN1, SCYL1, SDF2, SDHA, SDHB, SDSL, SEC13, SELENOO, SENP8, SEPTIN3, SEPTIN4, SEPTIN5, SEPTIN6, SEPTIN7, SEPTIN8, SEPTIN9, SERPINA1, SERPINA3, SF3A3, SF3B3, SFPQ, SFXN1, SFXN3, SFXN5, SGIP1, SGK3, SGSM1, SGTA, SGTB, SH2D5, SHC3, SIK3, SIRPA, SKIC2, SKIC3, SKIC8, SKP1, SLC12A7, SLC14A1, SLC25A10, SLC25A6, SLC30A9, SLC44A1, SLIRP, SLK, SLMAP, SMAD2, SMAP1, SMAP2, SMC1A, SMC3, SMCR8, SMG1, SMYD3, SNAP91, SND1, SNF8, SNPH, SNRPD2, SNTA1, SNTB1, SNX1, SNX12, SNX17, SNX18, SNX27, SNX3, SNX30, SNX4, SNX5, SNX6, SNX8, SNX9, SOX10, SPAG1, SPART, SPECC1, SPECC1L, SPG7, SPHK2, SPTA1, SPTBN1, SRC, SRP68, SRP72, SRPRA, SRPRB, SRR, SRSF3, SSBP1, SSH3, STAT1, STAT3, STAT6, STIM1, STIP1, STK11, STK24, STK39, STMN1, STOM, STON2, STRAP, STRN, STRN3, STRN4, STUB1, STX12, STX16, STX17, STX1A, STX1B, STX4, STX5, STX7, SUGP2, SULT1A1, SULT4A1, SUMF2, SUN2, SUPT20H, SURF4, SUSD2, SV2A, SV2B, SVIP, SYAP1, SYBU, SYK, SYN1, SYN2, SYN3, SYNC, SYNE1, SYNJ1, SYNM, SYNPO, SYNPR, SYT1, SYT12, SYT2, SYT7, TAB1, TACO1, TAF15, TANC2, TAOK1, TBCB, TBCD, TBCE, TBCEL, TBK1, TBL2, TCF25, TDRKH, TECR, TENM4, TEX2, TF, TFAM, TFCP2, TGM2, THEM6, THY1, TIAM2, TIGAR, TIMM10, TIMM44, TIMM50, TIMM9, TIPRL, TJP2, TKFC, TKT, TLN1, TLN2, TMED8, TMOD1, TMOD2, TMX4, TNIK, TNPO1, TNPO2, TNPO3, TNS3, TNXB, TOM1, TOMM22, TOMM34, TOMM40, TPD52, TPD52L2, TPH2, TPM1, TPM3, TPM4, TPP1, TPPP, TPPP3, TPRG1L, TPT1, TRADD, TRAF2, TRAF3, TRAP1, TRAPPC14, TRIM2, TRIM28, TRIM3, TRIO, TRIP12, TRIP6, TRNT1, TSC1, TSC2, TSFM, TSN, TSNAX, TSR2, TTC7B, TTC9C, TUFM, TUSC2, TWF1, TWF2, TXNL1, TXNRD1, TXNRD2, TYRP1, UBA1, UBA5, UBA6, UBAP1, UBE2N, UBE2O, UBE3A, UBE3C, UBE4A, UBL4A, UBR1, UBR3, UBR4, UBXN1, UBXN6, UCHL1, UCHL3, UCHL5, UFC1, UFL1, UFSP2, UGT8, ULK3, UMPS, UNG, UPF1, UQCR10, UQCRB, UQCRC1, UQCRC2, UQCRH, UQCRQ, USE1, USO1, USP9X, UTP15, VAC14, VAMP1, VAMP2, VAPA, VAPB, VAT1, VAT1L, VCAN, VCL, VDAC1, VDAC2, VDAC3, VGF, VIPAS39, VPS11, VPS16, VPS18, VPS25, VPS28, VPS29, VPS35, VPS36, VPS39, VPS41, VPS45, VPS4A, VPS4B, VPS50, VPS51, VPS52, VPS53, VPS8, VSX2, VTA1, VWA1, VWA8, WASF1, WDFY3, WDR1, WDR11, WDR13, WDR17, WDR18, WDR26, WDR37, WDR41, WDR44, WDR45, WDR47, WDR54, WDR7, WDR81, WDR82, WFS1, WIPI2, WNK1, WNK2, WWOX, XPO1, XPO7, XPOT, XRCC5, XRCC6, YKT6, ZW10, ZYX, ZZEF1

Column: 40478_2025_2084_MOESM5_ESM.xls-Sark_comp-gene
Genes (1275): A1BG, AACS, AAK1, AAMP, ABCA2, ABCA8, ABCB7, ABCD3, ABCE1, ABCF1, ABCF2, ABHD6, ABI1, ABI2, ABR, ACACA, ACAD9, ACADM, ACADS, ACBD5, ACBD7, ACLY, ACOT9, ACSF2, ACSF3, ACSL1, ACSL3, ACSL4, ACSL6, ACSM5, ACSS3, ACTB, ACTN1, ACTN2, ACTN4, ADAP1, ADCY2, ADCY8, ADCY9, ADK, AGAP1, AGAP2, AGAP3, AGFG1, AGK, AHSA1, AIDA, AIMP1, AIMP2, AIP, AKAP1, AKT1, AKT3, ALDH2, ALDOA, ALDOC, ALG2, ALS2, AMER2, AMN1, AMPD2, AMPH, ANK1, ANK2, ANK3, ANLN, ANO6, ANXA1, ANXA4, ANXA5, ANXA6, ANXA7, AP1B1, AP1G1, AP1M1, AP1S1, AP2A1, AP2A2, AP2B1, AP2M1, AP2S1, AP3B2, AP3D1, AP3M2, AP3S1, AP5Z1, APBA1, APBA2, APBB1, APC, APMAP, APOA1, APOE, APOL2, AQP1, AQP4, ARAP1, ARF4, ARF5, ARF6, ARL1, ARL2, ARL3, ARL6, ARL8A, ARL8B, ARMC1, ARMC6, ARMC8, ARPC2, ARPC3, ARPC4, ARPC5, ASAH1, ASAP1, ASAP3, ASCC3, ASNS, ASTN1, ATAD1, ATCAY, ATG2B, ATG3, ATG4B, ATG5, ATOX1, ATP5ME, ATP5MG, ATP5PD, ATP9A, AVIL, AVL9, BAG2, BAG3, BAG5, BAG6, BASP1, BCAR1, BCAS1, BCAS3, BCR, BDH2, BIN1, BLVRB, BPHL, BRAF, BROX, BRSK1, BRSK2, BSN, BZW1, C1QBP, C2CD2, CAB39, CADM2, CADM3, CADM4, CALB2, CALR, CALU, CAMKV, CAND1, CAND2, CAP1, CAP2, CAPG, CAPZB, CARM1, CASP1, CASP3, CBR1, CBR3, CBX3, CCAR2, CCDC6, CCM2, CD38, CD44, CD47, CD59, CD81, CD9, CDC37, CDC42, CDK14, CDK18, CDK5, CDKL5, CDS2, CELF1, CELF2, CENPV, CERS1, CETN2, CHD4, CHDH, CHMP5, CHMP6, CHMP7, CHP1, CIAO1, CIB1, CIRBP, CISD1, CKAP4, CKAP5, CLCN6, CLIC1, CLIC4, CLIP1, CLIP2, CLMN, CLPB, CLU, CLVS2, CNDP2, CNN3, CNNM2, CNOT1, CNPY2, CNPY3, CNTN1, CNTN2, COASY, COG1, COG2, COG5, COG6, COMT, COPA, COPB2, COPE, COPG1, COPG2, COPZ1, COQ9, CORO7, COTL1, COX5A, COX5B, COX6C, COX7C, CPNE1, CPNE3, CPNE6, CPT1A, CPT2, CPTP, CRADD, CRBN, CRIP2, CRK, CRKL, CRYAB, CRYL1, CRYM, CSDE1, CSK, CSRP1, CTBP1, CUL1, CUL2, CUL3, CUL4A, CUL5, CUTA, CYB5B, CYLD, DAAM1, DAAM2, DBNL, DCAF7, DCAKD, DCLK1, DCLK2, DCPS, DCTN1, DCTN2, DCTN3, DCTN4, DCTN5, DCXR, DDAH1, DDAH2, DDB1, DDHD2, DDR1, DDX1, DDX17, DDX3X, DDX46, DDX5, DDX6, DFFA, DGKB, DGKG, DGKH, DGKI, DGKQ, DHX15, DHX29, DHX30, DHX9, DIP2A, DIP2B, DIP2C, DKC1, DKK3, DLG1, DLG2, DLG3, DLG4, DMD, DMWD, DMXL1, DMXL2, DNM1L, DOC2A, DOCK1, DOCK3, DOCK4, DOCK7, DOCK9, DPP6, DPP8, DPY30, DRG1, DRG2, DTNA, DTX3, DYSF, ECH1, ECPAS, EDC4, EFHD1, EFHD2, EFR3A, EFR3B, EGFR, EHBP1, EHD1, EHD2, EHD3, EHD4, EIF1, EIF1B, EIF3A, EIF3B, EIF3D, EIF3E, EIF3F, EIF3H, EIF3I, EIF3L, EIF3M, ELMO1, ELMO2, ELP2, EMD, ENPP6, EPB42, EPHA4, EPHB6, EPM2A, EPN1, EPS15, ERC2, ERH, ERP44, ESYT1, ESYT2, ETFA, ETFB, EVI5L, EXD2, EXOC1, EXOC2, EXOC3, EXOC4, EXOC5, EXOC6, EXOC7, EXOC8, FABP5, FABP7, FAF1, FAF2, FARP1, FBLN1, FBN1, FER, FGD4, FGF1, FHL1, FIBP, FIG4, FIS1, FKBP2, FKBP3, FKBP4, FKBP5, FKBP8, FLII, FLNA, FLNB, FLNC, FLOT1, FLOT2, FMN2, FMNL2, FMOD, FN3K, FNTA, FNTB, FRMD5, FRY, FRYL, FSCN1, FSD1, FSD1L, FUBP3, FXR1, FXR2, FYN, G3BP1, G3BP2, G6PD, GAK, GALE, GALK1, GAN, GANAB, GAS7, GBF1, GCC2, GCDH, GDAP1, GET4, GFAP, GID8, GIPC1, GIT1, GIT2, GLRX3, GLRX5, GLTP, GLYR1, GMFB, GMPPA, GNA11, GNA12, GNA13, GNA14, GNAI1, GNAI2, GNAI3, GNAQ, GNAZ, GNB5, GNL1, GOPC, GPD1L, GPM6A, GPNMB, GPSM1, GPX4, GRB2, GRHPR, GRIA1, GRIA2, GRIA3, GRIA4, GRK5, GRK6, GRM5, GRSF1, GSK3A, GSK3B, GSTK1, GSTM1, GSTM2, GSTM3, GSTM5, GSTO1, GSTP1, GSTT1, GTF2I, GUF1, GYS1, HACD3, HACL2, HAX1, HBB, HBD, HBS1L, HCN2, HDAC6, HDHD2, HEBP1, HECW2, HERC1, HERC2, HERC4, HGS, HIBCH, HINT1, HINT2, HINT3, HIP1, HIP1R, HMGB1, HMOX2, HOOK3, HSBP1, HSDL2, HSPB1, HSPB6, HSPB8, HTRA1, HTRA2, HUWE1, HYOU1, ICA1L, IDH3A, IDH3B, IDH3G, IFIT1, IFIT3, IFIT5, IFT27, IGBP1, IGSF8, ILF2, ILF3, ILK, IMPA1, INF2, INSR, IPO11, IPO5, IPO7, IPO9, IRAK1, IRS2, ISOC2, ITCH, ITIH5, ITM2C, ITPA, ITPK1, ITPR1, ITPR2, ITPR3, ITSN1, ITSN2, IVD, JAK1, KALRN, KANK1, KANK2, KCMF1, KCNA2, KCNQ2, KIF1A, KIF2A, KIF3A, KIF3B, KIF3C, KIF5A, KIF5C, KLC1, KLC2, KLC4, KNDC1, KSR2, KTN1, L1CAM, LAMA1, LAMA2, LAMA4, LAMA5, LAMB1, LAMB2, LAMC1, LAMC3, LARP1, LARP6, LDHA, LDHB, LDHD, LEMD2, LGI3, LHPP, LIMK1, LIN7A, LIN7B, LIN7C, LMAN1, LMNA, LMNB1, LMNB2, LMO7, LMTK3, LPIN1, LPP, LRP1, LRRC7, LSAMP, LTN1, LUC7L, LUM, LUZP1, LY6H, LZIC, LZTS1, LZTS2, LZTS3, MACF1, MADD, MAG, MAGI2, MAP1A, MAP1B, MAP1S, MAP4, MAP6, MARK1, MARK2, MARK3, MAST1, MAST3, MAT2B, MATR3, MBNL2, MBP, MCF2L, MCTS1, MCU, MFF, MFN2, MGLL, MGMT, MGST1, MGST3, MIEN1, MIF, MINK1, MLC1, MLEC, MLF2, MMAA, MMS19, MNDA, MOCS3, MOG, MOGS, MON2, MPC2, MPDZ, MPI, MPP2, MPRIP, MROH1, MSRA, MTAP, MTCH1, MTCH2, MTCL3, MTM1, MTMR1, MTMR2, MTMR6, MTMR7, MTMR9, MTOR, MTPN, MTURN, MTX1, MTX2, MTX3, MVP, MX1, MYADM, MYEF2, MYH10, MYH11, MYH14, MYH7, MYH9, MYL6, MYL6B, MYL9, MYLK, MYO1B, MYO1C, MYO1D, MYO1E, MYO5A, MYO6, MYO9B, NACAD, NAGK, NAMPT, NAV1, NBAS, NBEA, NCAM1, NCAM2, NCAN, NCDN, NCK2, NCLN, NCOA7, NDRG1, NDRG2, NDRG3, NDRG4, NEDD8, NEGR1, NEK7, NF1, NFASC, NFKB2, NFS1, NGEF, NID1, NID2, NISCH, NIT1, NIT2, NLGN3, NMD3, NMT1, NONO, NOP56, NOP58, NOP9, NOVA1, NOVA2, NPHP1, NPTN, NRBP2, NRCAM, NSF, NSUN2, NTPCR, NTRK2, NTRK3, NUAK1, NUBP2, NUBPL, NUDC, NUDT9, NUMA1, NUP93, OAT, OCRL, ODR4, OGDHL, OGFR, OLA1, OPA1, OPHN1, OPTN, OSCP1, OSTF1, OTUB1, OXR1, OXSR1, PA2G4, PACS1, PACS2, PADI2, PAK1, PALM, PALS1, PANK2, PANK4, PARK7, PARP1, PARVA, PBX1, PCBP1, PCBP2, PCCA, PCCB, PCLO, PCM1, PCNT, PDCD6, PDE1A, PDE1B, PDE1C, PDE2A, PDE4B, PDE4D, PDE8B, PDIA3, PDIA4, PDIA6, PDK2, PDK3, PDP1, PDS5B, PDXK, PEA15, PEBP1, PELO, PEX14, PEX19, PEX3, PEX5, PGAM1, PGAM5, PGBD5, PGK1, PGM1, PHB1, PHB2, PHF6, PHKG1, PI4KA, PICK1, PIN1, PKP2, PKP4, PLCB1, PLCD1, PLCD3, PLCD4, PLCG1, PLCL1, PLCL2, PLEC, PLIN3, PLLP, PML, PMM1, PMVK, PNMA1, PNMA2, PNPT1, PON2, PPIA, PPIB, PPID, PPIF, PPIL1, PPIL3, PPM1E, PPM1F, PPME1, PPOX, PPT1, PRDX1, PRDX2, PRDX3, PRDX4, PRDX5, PRDX6, PREB, PRELP, PREX1, PRKDC, PRKRA, PRPS1, PRRT2, PSD2, PSD3, PSMD1, PSMD2, PSMD3, PSMD4, PSMD5, PSMD6, PSMD7, PSMD8, PSME2, PSMF1, PSPC1, PTBP1, PTBP2, PTCD3, PTEN, PTGDS, PTGR1, PTGR2, PTPRA, PTPRD, PTPRE, PTPRF, PTPRN, PTPRS, PUM1, PURA, PURB, PXK, PYGB, PYGM, QKI, QTMAN, RAB10, RAB12, RAB13, RAB14, RAB18, RAB1A, RAB21, RAB23, RAB24, RAB28, RAB2A, RAB30, RAB31, RAB35, RAB3A, RAB3B, RAB3C, RAB4B, RAB5A, RAB5B, RAB5C, RAB6A, RAB6B, RAB7A, RAB9A, RAC1, RAD50, RAI14, RALA, RALY, RAN, RAP1A, RAP1B, RAP2A, RAP2B, RAP2C, RAPH1, RASA1, RASA2, RASA3, RBBP4, RBBP7, RBM14, RBM3, RBM39, RBM4, RBM8A, RBX1, RCAN1, RCN1, RCN2, RDH10, RDH11, RDH13, RDH14, RER1, RFTN1, RGL2, RGS20, RGS6, RGS7, RHEB, RHOA, RHOB, RHOC, RHOG, RHOQ, RIC8A, RIGI, RIMS1, RIMS3, RIN1, RIT1, RIT2, RLBP1, RNF31, RNF34, ROBO2, ROCK1, ROCK2, ROGDI, RPN1, RPN2, RPTOR, RRAGC, RRAS, RRAS2, RSU1, RTCA, RTCB, RTKN, RTKN2, RTN1, RTN3, RTN4, RUFY1, RUFY3, RYR2, S100B, SACS, SAE1, SAR1A, SAR1B, SARAF, SARDH, SARM1, SART3, SASH1, SCAI, SCFD1, SCFD2, SCN1A, SCN2A, SCN8A, SCO1, SCRIB, SCRN1, SCYL1, SDF2, SDHA, SDHB, SDSL, SEC13, SELENOO, SENP8, SF3A3, SF3B3, SFPQ, SFXN1, SFXN3, SFXN5, SGIP1, SGK3, SGSM1, SGTA, SGTB, SH2D5, SHC3, SIK3, SKIC3, SKIC8, SKP1, SLIRP, SLK, SLMAP, SMAP1, SMAP2, SMC1A, SMC3, SMCR8, SMG1, SMYD3, SND1, SNF8, SNPH, SNTA1, SNTB1, SNX1, SNX12, SNX17, SNX18, SNX27, SNX3, SNX30, SNX4, SNX5, SNX6, SNX8, SNX9, SOX10, SPG7, SPHK2, SPTA1, SRC, SRP68, SRP72, SRPRB, SRR, SRSF3, SSH3, STAT1, STAT3, STAT6, STIM1, STIP1, STK11, STK39, STMN1, STOM, STON2, STRAP, STRN, STRN3, STRN4, STX12, STX16, STX17, STX1A, STX1B, STX4, STX5, STX7, SUGP2, SUMF2, SUN2, SURF4, SUSD2, SV2A, SV2B, SVIP, SYAP1, SYBU, SYK, SYN1, SYN2, SYN3, SYNE1, SYNJ1, SYNM, SYNPO, SYNPR, SYT1, SYT2, SYT7, TAB1, TACO1, TANC2, TAOK1, TBCB, TBCD, TBCE, TBCEL, TBK1, TBL2, TCF25, TDRKH, TECR, TEX2, TF, TFAM, TFCP2, TGM2, THEM6, THY1, TIGAR, TIPRL, TKT, TLN1, TLN2, TMED8, TMOD1, TMOD2, TMX4, TNIK, TNPO1, TNPO2, TNPO3, TOM1, TPD52, TPH2, TPM1, TPM3, TPM4, TPP1, TPPP, TPPP3, TRADD, TRAF2, TRAF3, TRAP1, TRIM2, TRIM3, TRIO, TRIP6, TRNT1, TSC1, TSC2, TSN, TSNAX, TSR2, TTC7B, TTC9C, TUSC2, TWF1, TWF2, TXNL1, UBA1, UBA5, UBA6, UBAP1, UBE2N, UBE2O, UBE3A, UBE3C, UBE4A, UBL4A, UBR1, UBR3, UBR4, UBXN1, UBXN6, UCHL1, UCHL3, UCHL5, UFC1, UFL1, UFSP2, ULK3, UMPS, UNG, USE1, USO1, USP9X, UTP15, VAC14, VAMP1, VAPA, VAPB, VAT1, VAT1L, VDAC1, VDAC2, VDAC3, VGF, VPS11, VPS16, VPS18, VPS25, VPS28, VPS29, VPS35, VPS36, VPS39, VPS41, VPS45, VPS4A, VPS4B, VPS51, VPS52, VPS53, VPS8, VTA1, VWA1, VWA8, WASF1, WDFY3, WDR1, WDR11, WDR13, WDR17, WDR18, WDR26, WDR37, WDR41, WDR44, WDR47, WDR54, WDR7, WDR81, WDR82, WFS1, WIPI2, WNK1, WNK2, WWOX, XPO1, XPO7, XPOT, XRCC5, XRCC6, YKT6, ZW10, ZYX, ZZEF1

Column: 40478_2025_2084_MOESM5_ESM.xls-Urea_comp-gene
Genes (1104): AAK1, AARS1, ABAT, ABCD3, ABLIM1, ABLIM2, ABLIM3, ABR, ACAA2, ACACA, ACADVL, ACAT1, ACAT2, ACLY, ACO2, ACOT7, ACOT8, ACSF2, ACSL3, ACSL6, ACSS1, ACTB, ACTN1, ACTN4, ACTR1A, ACTR1B, ACTR2, ACTR3, ADAP1, ADAR, ADCY2, ADD1, ADD2, ADD3, ADH5, AGAP3, AGFG1, AGPS, AGRN, AHCYL1, AHNAK, AHNAK2, AHSA1, AIMP2, AIP, AK1, AK4, AK5, AKAP12, AKR1A1, AKR1B1, AKR1C1, AKR7A2, AKT1, ALDH18A1, ALDH2, ALDH4A1, ALDH5A1, ALDH6A1, ALDH7A1, ALDOA, ALDOC, ANK1, ANK2, ANK3, ANKFY1, ANKMY2, ANLN, ANXA1, ANXA5, ANXA6, ANXA7, AP2A1, AP2A2, AP2B1, AP2M1, AP3B2, AP3D1, APPL1, AQP1, AQP4, ARCN1, ARF1, ARF4, ARF6, ARFGEF3, ARHGAP1, ARHGDIA, ARHGEF6, ARL1, ARL2, ARL3, ARL8B, ARPC1A, ARPC2, ARPC3, ARPC4, ARPC5L, ASAH1, ASMTL, ATAT1, ATG3, ATIC, ATL1, ATP1A1, ATP1A2, ATP1A3, ATP1B1, ATP1B2, ATP2A2, ATP2B1, ATP2B2, ATP2B4, ATP5F1A, ATP5F1B, ATP5F1C, ATP5F1D, ATP5MF, ATP5MG, ATP5MK, ATP5PB, ATP5PD, ATP5PO, ATP6V0A1, ATP6V0D1, ATP6V1A, ATP6V1B2, ATP6V1C1, ATP6V1E1, ATP6V1G2, ATP6V1H, BAG6, BCAN, BGN, BIN1, BLVRB, BROX, BTN3A3, C2CD2, C4B, CA2, CACNA2D1, CACYBP, CADM3, CADPS, CALM3, CALR, CAMK2A, CAMK2B, CAMK2D, CAMK2G, CAND1, CANX, CAP1, CAP2, CAPN1, CAPRIN1, CAPS, CAPZA1, CAPZA2, CAPZB, CARNS1, CAV1, CAVIN1, CAVIN2, CBR1, CCT2, CCT3, CCT4, CCT5, CCT6A, CCT7, CCT8, CD59, CD81, CD9, CDC42, CDH2, CDK18, CDK5, CFL1, CFL2, CHCHD3, CHDH, CISD1, CKAP5, CKB, CKMT1A, CLASP2, CLDN11, CLIC4, CLTC, CLU, CMPK1, CNDP2, CNP, CNRIP1, CNTN1, CNTNAP1, COASY, COL12A1, COL18A1, COL1A1, COL1A2, COL4A1, COL4A2, COL6A1, COL6A2, COL6A3, COMT, COPA, COPB1, COPB2, COPE, COPG1, COPS2, COPS4, COPS7A, COQ8A, COQ9, CORO1A, CORO2B, CORO7, COX4I1, COX5B, COX6A1, COX6B1, COX7A2, COX7A2L, COXFA4, CPNE1, CPNE6, CRAT, CRIP2, CRMP1, CRYAB, CRYM, CS, CSDE1, CSE1L, CSK, CSNK2A1, CSRP1, CST3, CSTB, CTNNA2, CTNNB1, CTNND1, CTNND2, CTPS1, CTSB, CTSD, CTTN, CYB5R3, CYC1, CYFIP2, CYRIA, DAAM2, DARS1, DBN1, DBNL, DBT, DCLK1, DCLK2, DCN, DCTN1, DCTN2, DCTN4, DDAH1, DDB1, DDX1, DDX17, DDX19A, DDX39B, DDX3X, DDX5, DGLUCY, DHX9, DIRAS2, DLAT, DLD, DLG2, DLST, DMXL2, DNAJA1, DNAJA2, DNAJB2, DNAJC6, DNM1, DNM1L, DNM2, DNM3, DOCK4, DPYSL2, DPYSL3, DPYSL4, DPYSL5, DST, DSTN, DUSP3, DYNC1H1, DYNC1I1, DYNC1I2, DYNC1LI1, DYNC1LI2, DYNLL1, DYNLL2, DYNLRB1, DYNLT3, ECHS1, EEF1A1, EEF1A2, EEF1D, EEF1G, EEF2, EFHD2, EHD1, EHD3, EIF2AK2, EIF2B2, EIF4A1, EIF4A2, EIF4G2, EIF4H, EIF5, EIF5A, ELAVL4, ELMO1, ELMO2, ELOC, EMD, ENDOD1, ENO1, ENO2, ENOPH1, ENPP6, EPB41L1, EPB41L2, EPB41L3, EPM2A, ERLIN2, ERMN, ESD, ESYT1, EXOC4, EZR, FAF2, FAHD2A, FAM171A1, FARP1, FARSA, FARSB, FASN, FBL, FBN1, FBXO2, FGA, FGB, FGG, FH, FHL1, FIS1, FKBP4, FKBP8, FLII, FLNA, FLNC, FLOT1, FLOT2, FMNL2, FN1, FN3K, FSCN1, FSD1, FSD1L, FTH1, FTL, FUBP3, FXR1, FYN, G6PD, GAK, GALK1, GANAB, GAPDH, GAPVD1, GARS1, GART, GATD1, GATD3, GBE1, GCDH, GCLM, GDAP1, GDI1, GDI2, GET3, GFAP, GIT1, GJA1, GLIPR2, GLS, GLTP, GLUD1, GLUL, GNA11, GNA13, GNAI1, GNAI2, GNAO1, GNAQ, GNAS, GNAZ, GNB1, GNB2, GNB5, GNG7, GNL1, GOT1, GOT2, GPD1, GPI, GRHPR, GRIPAP1, GSN, GSTK1, GSTM2, GSTM3, GSTP1, GUK1, GYS1, H1-4, H2AC14, H2BC13, H4C1, HACD3, HADHA, HADHB, HAPLN1, HAPLN2, HBA1, HBB, HBS1L, HDHD5, HDLBP, HEBP1, HEPACAM, HGS, HINT1, HIP1R, HK1, HMOX2, HNRNPA0, HNRNPA1, HNRNPA2B1, HNRNPA3, HNRNPC, HNRNPD, HNRNPDL, HNRNPF, HNRNPH1, HNRNPH2, HNRNPH3, HNRNPK, HNRNPM, HNRNPR, HNRNPU, HNRNPUL1, HNRNPUL2, HP1BP3, HSD17B10, HSD17B4, HSDL2, HSP90AA1, HSP90AB1, HSP90B1, HSPA12A, HSPA12B, HSPA1B, HSPA2, HSPA4, HSPA4L, HSPA5, HSPA8, HSPA9, HSPB1, HSPD1, HSPE1, HSPG2, HSPH1, HUWE1, HYOU1, IARS2, IDH2, IDH3A, IDH3B, IDH3G, IFIT5, IGSF8, ILK, IMMT, IMPDH2, INA, INF2, INPP1, IPO5, IPO9, IQSEC1, ITCH, ITPR2, IVD, KBTBD11, KIF1A, KIF21A, KIF2A, KIF5A, KIF5B, KIF5C, KIFBP, KLC1, KPNA6, KPNB1, KYAT1, LAMA2, LAMA5, LAMB1, LAMB2, LAMC1, LANCL1, LAP3, LARP1, LARS1, LARS2, LDHA, LDHB, LGALS1, LGALS3BP, LGI3, LIMCH1, LIMK1, LIPE, LLGL1, LMNA, LMNB2, LOC102724594, LONP1, LRPPRC, LRRC40, LRRC47, LSAMP, LUC7L2, LYPLAL1, MACF1, MACROD1, MAG, MAOB, MAP1A, MAP1B, MAP2, MAP2K4, MAP6, MAPK1, MAPK10, MAPK3, MAPK8IP3, MAPRE2, MAPRE3, MAPT, MARS1, MAT2A, MATR3, MBP, MCCC1, MCCC2, MDH1, MDH2, MFN2, MGST3, MIF, MINK1, MLC1, MMS19, MMUT, MOG, MPI, MPP1, MSN, MT-CO2, MTCH1, MTCH2, MTHFD1, MTMR10, MTMR2, MVP, MYADM, MYH10, MYH11, MYH14, MYH9, MYL12A, MYL6, MYO18A, MYO1C, MYO1D, MYO1E, MYO5A, MYO6, NAGK, NAMPT, NANS, NAP1L1, NAPA, NAPB, NAPG, NCAM1, NCAN, NCDN, NCKIPSD, NDRG1, NDRG2, NDUFA10, NDUFA12, NDUFA5, NDUFA8, NDUFA9, NDUFB10, NDUFB9, NDUFS1, NDUFS2, NDUFS3, NDUFS5, NDUFS7, NDUFS8, NDUFV1, NDUFV2, NEDD8, NEFH, NEFL, NEFM, NEGR1, NEK7, NF1, NFASC, NFS1, NID1, NID2, NIPSNAP1, NIPSNAP2, NIT2, NME1, NMRAL1, NNT, NONO, NPEPPS, NPM1, NPTN, NRBP1, NRBP2, NSF, NSFL1C, NTM, NUBPL, NUCLEOLIN, NUDCD3, NUMA1, OAT, OGDH, OGDHL, OGT, OLA1, OMG, OPA1, OSBPL1A, OSTF1, OTUB1, OXCT1, OXR1, OXSR1, PA2G4, PABPC1, PACSIN1, PADI2, PAFAH1B1, PAFAH1B2, PAFAH1B3, PALM, PANK4, PARK7, PARP1, PC, PCBP1, PCBP2, PCMT1, PCYT2, PDCD6IP, PDHA1, PDHB, PDHX, PDIA3, PDK3, PDPK1, PDXK, PEBP1, PEX5L, PFKL, PFKM, PFKP, PFN1, PFN2, PGAM1, PGK1, PHB1, PHB2, PHGDH, PHPT1, PHYHIP, PHYHIPL, PIN1, PIP4K2A, PIP4K2B, PIP4K2C, PIP5K1C, PKM, PLAA, PLAAT3, PLCD1, PLCD3, PLEC, PLEKHA1, PLEKHA2, PLEKHB1, PLP1, PLPBP, PMP2, PMVK, PNPT1, POLDIP2, POR, PPIA, PPIL1, PPM1E, PPME1, PPP1CB, PPP1CC, PPP2R1A, PPP2R2A, PPP2R5D, PPP3CA, PPP6C, PPT1, PRDX1, PRDX2, PRDX3, PRDX5, PRDX6, PRELP, PREP, PREX1, PRKAA1, PRKAB2, PRKACB, PRKAG1, PRKAR1A, PRKAR2B, PRKCA, PRKCB, PRKCG, PRKDC, PRKRA, PRNP, PRPS1, PSAP, PSAT1, PSMA5, PSMA7, PSMB5, PSMC1, PSMC3, PSMC5, PSMC6, PSMD1, PSMD11, PSMD12, PSMD2, PSMD3, PSMD6, PSMF1, PTBP1, PTGDS, PTGES3, PTGR3, PTPA, PTPN23, PTPRS, PTPRZ1, PURA, PYGB, PYGM, QDPR, RAB10, RAB11B, RAB11FIP5, RAB14, RAB18, RAB1A, RAB1B, RAB23, RAB2A, RAB31, RAB39B, RAB3A, RAB3C, RAB3GAP2, RAB5A, RAB5B, RAB5C, RAB6B, RAB7A, RAB8B, RABGAP1, RAC1, RACK1, RALA, RALY, RAN, RANBP1, RAP1A, RAP1GDS1, RAP2A, RARS1, RBM14, RBM39, RBM4, RBP1, RDH11, RHEB, RHOB, RHOG, RNH1, RPA3, RPL12, RPL13, RPL13A, RPL15, RPL18, RPL18A, RPL19, RPL21, RPL23, RPL27A, RPL28, RPL3, RPL32, RPL4, RPL6, RPL7, RPL7A, RPL8, RPLP0, RPLP2, RPS10, RPS11, RPS15A, RPS16, RPS2, RPS24, RPS27A, RPS3, RPS6, RPS6KA2, RPS6KA5, RPS7, RPS8, RPS9, RRAGA, RRAS, RTCA, RTCB, RTN3, RTN4, RTRAF, RUFY3, S100B, SACM1L, SAMHD1, SAMM50, SAR1A, SARDH, SARS2, SBSPON, SCFD1, SCP2, SCRN1, SDCBP, SDHA, SDR39U1, SEC13, SEC14L2, SEC22B, SEC23A, SEC24C, SEPTIN11, SEPTIN2, SEPTIN3, SEPTIN4, SEPTIN5, SEPTIN7, SEPTIN8, SEPTIN9, SESTD1, SFPQ, SFXN1, SFXN3, SH3BGRL2, SH3GL2, SH3GLB2, SHMT2, SHTN1, SIK3, SIRT2, SIRT5, SKIC2, SKIC3, SKIC8, SLC12A2, SLC12A5, SLC1A2, SLC1A3, SLC25A11, SLC25A12, SLC25A13, SLC25A3, SLC25A4, SLC25A5, SLC25A6, SLC3A2, SLC44A1, SLC4A1, SLC4A4, SMAP1, SNAP25, SNAP91, SNCA, SND1, SNRPD3, SNRPE, SNRPN, SNTA1, SNX1, SNX17, SNX27, SNX3, SNX4, SNX6, SNX9, SOD1, SOD2, SORBS1, SPART, SPHK2, SPTAN1, SPTBN1, SPTBN2, SPTBN4, SRC, SRCIN1, SRPRB, SRR, SSBP1, STAT1, STAT3, STAT5B, STK38L, STK39, STOM, STOML2, STRAP, STX12, STX1B, STXBP1, STXBP3, STXBP6, SUCLA2, SUCLG1, SUCLG2, SUGT1, SYN1, SYN2, SYNCRIP, SYNE1, SYNJ1, SYT1, TAB1, TACO1, TAF15, TARDBP, TAX1BP3, TBC1D15, TBC1D17, TBC1D9B, TBCB, TBCD, TBK1, TCP1, TECR, TF, TFCP2, TGM2, THNSL1, THY1, TIMM44, TINAGL1, TJP1, TKT, TLN1, TLN2, TMOD2, TMT1A, TNR, TNS1, TOLLIP, TOMM70, TP53BP1, TPD52, TPI1, TPM3, TPP1, TPPP, TPPP3, TRAF3, TRAP1, TRIM2, TRIM25, TSFM, TSLIG3A, TTLL12, TUBA4A, TUBB, TUBB2A, TUBB2B, TUBB3, TUBB4A, TUBB4B, TUBB6, TUBB8, TUFM, TWF2, TXNL1, TXNRD2, UBA1, UBA6, UBE2N, UBE4A, UBR4, UBXN6, UCHL1, UFL1, ULK3, UPF1, UQCRB, UQCRC1, UQCRC2, UQCRFS1, UQCRQ, USO1, USP14, USP5, USP9X, VAMP2, VARS1, VAT1, VCAN, VCL, VCP, VDAC1, VDAC2, VDAC3, VIM, VPS16, VPS18, VPS29, VPS35, VPS4A, VPS4B, VPS52, VSNL1, VTA1, VWA1, VWA8, WDR1, WDR37, WDR7, WIPI2, XPO1, XRCC5, XRCC6, YARS1, YWHAB, YWHAE, YWHAG, YWHAH, YWHAQ, YWHAZ, ZW10
